Paper: PMC2847396
Source: Rummagene, which extracts columns of genes from supplementary tables. Genes are given as human symbols even where the study used another organism, and not in the table's order.

Column: v1.xml-Table_2-Genes_loci
Genes (10): CCL3L1, CFH, CYP21A2, CYP2D6, GSTM1, GSTT1, LPA, OPN1MW, RHD, SNCA
